Paper: PMC8684056
Gene lists read by software from the paper's tables and supplementary files (Rummagene). Names were converted to human gene symbols, whatever the organism studied; row order is not kept.

Column: 13039_2021_574_MOESM1_ESM.doc-0-Genes
Caption: The **1**  Additional file 1. MLPA probes for chromosome 15q24
Genes (6): CYP1A1, CYP1A2, PML, SEMA7A, CSK, CLK3
